Paper: PMC11466623
Gene lists read by software from the paper's tables and supplementary files (Rummagene). Names were converted to human gene symbols, whatever the organism studied; row order is not kept.

Column: main.nxml-Table_2-Gene
Genes (11): CAP2, CDK6, DLL4, GAPDH, MMP3, PAPSS2, PDCD4, PDIA6, PTEN, TCN2, VCAM1
